Paper: PMC10965477
Gene lists read by software from the paper's tables and supplementary files (Rummagene). Names were converted to human gene symbols, whatever the organism studied; row order is not kept.

Column: main.nxml-Table_2-Function
Genes (10): ATP5PF F10 F11 F12 F2 F3 F5 F7 F8 F9
